Gene lists read by software from the paper's tables and supplementary files (Rummagene). Names were converted to human gene symbols, whatever the organism studied; row order is not kept.

Genes (10): STAT3, IL6, VEGFA, AKT1, JUN, TP53, TNF, ESR1, CASP3, MYC
Column: ECAM2024-9958258.nxml-Table_1-Target_protein

Paper: PMC11073853
